Gene lists read by software from the paper's tables and supplementary files (Rummagene). Names were converted to human gene symbols, whatever the organism studied; row order is not kept.

Genes (2359): PTMA ADCY6 EIF4E2 TUBA1C HLA-DMA SCX KPNA2 DHRS3 BST2 MAP4K4 KIF26A ZC3H7A GDPD1 KIF15 STRBP PPP1R37 BMP6 AFG2A APOE UVSSA CTSF UBTD2 TLCD2 TUBB4B RPL39 RFC2 NSD2 VCPKMT HNRNPC H2AC6 ASGR1 BHLHE40 TM9SF2 SLBP ZDHHC21 CENPA SCLT1 PLK4 RNF19A PRR16 GGT1 PRSS36 MCM2 F12 DYNLT2B ANXA9 TMED6 PSMC3 ANKHD1-EIF4EBP3 NIBAN3 SUMO2 TXLNB PSTK TMBIM6 RAB11FIP1 ABCC5 KMT2E RHPN1 ASL DNAH8 MAMDC4 KCTD12 ING4 TJP3 OGFR PKIA PGS1 EXO1 ASB2 FAM229A BARD1 TUFT1 PSEN1 IL27RA POLD2 MKRN1 SLCO2A1 OGFRL1 GTF2B MYO15B UBFD1 CDO1 TROAP SYNJ2BP SERTAD1 RUMY1 XKR8 XPO1 CCPG1 CERS1 EFHC2 FGF7 NPL SNX7 DUOX1 IRAG1 FANCG MYBBP1A CTF1 SPSB1 PPAT MOSPD1 CASP4 NR2E1 DUSP8 SCIN ANKRD39 POLR1G KLF5 MUC4 SLCO2B1 RAD54L RMND5A ZBTB40 SEL1L3 TMEM38A PDE7A IFI27 TLE4 SEMA3A IRGM BHMT ATOSB BTF3L4 LYPLA2 RPL14 SIX1 ACHE CDC42BPG LGALS3 SYNGAP1 BMAL2 EIF4EBP1 TENT4B MCM5 CEP78 USP5 TRAPPC2 ZFYVE27 PCDHA1 H4C5 SERPINF2 ATP6AP1 MMP9 DDX60L MATK H2AC8 CDCA2 EGR3 MVP RPL26 HSPA8 LARP6 DBF4 RCE1 AQP11 NLRX1 CENPI ZNF724 CMIP GAR1 TMEM87A RPL27 DQX1 VNN2 HSD3B7 PIK3IP1 CRTAP LMNB1 CDCA5 ALYREF DTYMK TSPEAR ACTR10 RACGAP1 DRP2 LMBRD1 GDPD5 H2AC19 GRB14 KIF13B SPEF1 HELLS CGB8 NUMB GNAQ MPP7 CALHM4 ABCA7 INPP5F SMC1A G2E3 RPS2 ZSWIM5 MAP9 SYNE1 C19orf12 MRPL1 ATP6V1G2 PRICKLE2 OSCP1 H1-2 MPZL3 CNNM1 CCNF NEIL3 TOP2A ACTBL2 POC1A SDS ARPC3 PPARGC1A UST EPS8 ZGRF1 BTD HTT SAPCD2 TLN2 TMSB4X NRP2 SLC27A6 ADPRH TMEM86A EPB41 ZNF367 NUCKS1 MCM8 KLHL35 TTC23 JADE1 GPR87 MAGOHB ZNHIT6 ZNF516 HS1BP3 HLA-E HCN3 VPS37B BUB1B ASAP3 FAM53C TRIP4 STAT2 CCDC127 MAPKAPK2 AACS KLC4 ALDOA KLF4 ZDHHC15 MTRF1L MICALL2 F11R DEPP1 N4BP2L1 ALG14 HNRNPA2B1 GLMN CTAGE8 AMH TNFRSF21 FOXM1 H4C16 DHRS11 ATP6V0E1 SETD9 GBP2 BPNT1 LZTS3 RNGTT DNASE2 NUDT11 KCND1 ADD2 HLA-DQB1 KIF23 COL20A1 NUDT13 VPS18 CD274 SLC9A3 ANAPC15 SEZ6L2 CD38 NBPF6 LPCAT3 SECISBP2 MIA3 EPHA3 ANKRD29 RGPD6 PBXIP1 NPTXR NIPAL3 CHAF1A ZNF33B ZNF713 B4GALT5 XKR7 SLC25A52 POF1B ATP8B3 CCDC154 CACFD1 SIK2 WASL STX8 COX17 DHFR ZNF267 FBXL7 GABRA1 SYDE2 DEPDC1 CDC27 NOXRED1 TMEM59 CDV3 BTBD7 ABTB2 NPIPB9 RAB11FIP5 RABEP1 PPARA NEIL1 ST14 SIGLEC10 SLC25A40 ARPC5 YPEL2 MTMR7 MED13L KIF17 LMX1B MXD1 ZER1 H2BC9 MTMR3 EPHX4 IFRD1 PPCDC TBC1D2 TUBB6 PRUNE1 TEDC2 SLC2A14 SDC1 OOEP TRPM2 IQSEC3 SH2D2A PAX9 KNL1 ITGAM MAGEC2 ATXN1 TM2D1 NRARP SLC24A2 ELMOD1 SP140L TXNDC12 RPL15 MND1 BOLA2B GNPTG RGS14 NUSAP1 SLC25A39 SUSD6 NPFFR2 SCYL3 TACC3 TMEM221 MEI1 SETSIP APOBEC3D GPCPD1 SRSF1 DNAI3 ALMS1 PHACTR3 CFAP91 SNRPC RPS23 APOL1 TMEM267 RRN3 SACK1D RASSF1 MMP1 PMEL GTF2H2C KRABD2 WIPF2 CDC25C N4BP3 RIGI KRTAP5-1 KIAA0825 EXD2 TMEM170B DNAAF11 TPRG1L RPL32 KIF16B B3GAT3 GALNT13 TEX14 SLC30A1 HMOX1 SMAD5 MRTO4 HPCA KRR1 VWA5A ZNF608 LLGL2 STX1A MCUB CTAGE9 BSDC1 CD72 IRAK1 HLA-C ZPLD1 IFNGR1 CASP9 PROX1 MMP2 RECQL4 SNX2 ADAMTS15 DSCC1 RIT1 TGDS FARSB SRM NTAQ1 FHIP1A IL18BP RPL7A DFFA XRCC2 RTL5 CETN3 IFIT2 FAABTP ASB13 WNT5B TCP1 GIPC3 SDC4 KBTBD8 PCDHGA5 TADA2B ITGA5 LYPD6 SPTBN4 UCP2 SOX17 NEDD1 NECTIN2 CDK1 PEBP1 MAN2B1 DHRS7 ZNF385D OIP5 GNL1 RBP7 ZNF302 FAM76A HEXA TOMM22 FBL RAG1 SLC25A20 RMDN2 HGH1 MKNK1 CEACAM1 RPS15A MSS51 AQP1 FRMD8 RESF1 CCZ1 NLN ARFGEF3 ROPN1L ZNF687 FOXD4 MYO1E DRAP1 RPS24 ZNF69 GRN RERE GPR35 UNC13B CCDC146 WNT10A LIN52 PPP1R3B MCM6 FUBP1 VSTM1 TXN MTMR1 KIFAP3 DDX24 LSR RPL34 PIF1 ISG15 CIRSR TBCCD1 EEF1B2 CREBRF SLC41A3 VPS39 RACK1 MTHFD1 STPG1 AMFR UBAP1 AFMID ANOS1 GNS NAALAD2 CHGB MTF1 SAAL1 PSMD7 EPM2A TPX2 NUDT1 SERAC1 SLC9A5 CARNMT1 GLIS2 BCAN DNAJB4 TP53TG3C ARMH1 ACVR1B NUCLEOLIN FAM149B1 IQGAP3 YY2 PABPC4 NXNL2 VPS41 RBKS RNASEH1 NAV2 GABRG2 MCM7 TERT KLF3 COG2 KCNJ14 RASGRP3 CDT1 ADAR KNDC1 SESN3 NSA2 RRM2 EIF3K RUMY3 LDHA MED29 SPOCK2 CEP83 HNRNPA1L2 ASAH1 NEURL1B GSTO2 OAS1 TRAPPC6A CD163L1 DSN1 HLA-A DACH1 SLC33A2 CERS5 KIF14 PKD1L2 PRMT1 ICAM1 PFAS WFS1 KDM3A MAPRE2 POU6F1 PKD1L3 GRIP1 ZBTB8A XRN1 MZB1 CERT1 PDE4A TSNAX RAB9B CDH24 SENP1 RNF121 IMPA2 OSBPL2 SFPQ CHAF1B L3MBTL3 CLHC1 ARL6IP1 LIG1 RPL13 MXRA8 EZH2 ZDHHC11B ATF1 HDGFL3 FBXO43 ZNF107 MCM10 C19orf18 CABCOCO1 VWA5B2 DMXL2 CEP44 NOL4 ALDH3B1 RPL7L1 TUBG1 GPER1 RUVBL2 TMEM179 EIF3F ANKRD36 CCDC40 CDKN2C BMAL1 PSORS1C1 GPR68 ATP11C PIMREG ERAP1 RPS17 ELK3 SKA3 TUBB COMMD2 SSNA1 NEU1 MED22 S1PR2 BEND4 GLO1 TMEM91 FAM194C NLRP3 CPEB2 ZNF605 HASPIN GINS2 TRIM39 AMD1 ETAA1 SCN3A THUMPD3 FANCB NCF2 RHBDD2 TXK GDA ZNF469 PATE2 DNAJB5 RHOB CCDC125 APH1B MTFP1 PSRC1 DDR1 TTPA NIPAL2 INPP5J CHMP4B EIF2S3B UQCC3 RFC1 UBP1 LRP8 HDDC3 FOXL2NB NBPF4 CFAP44 DDB2 DRAM1 DCUN1D3 LRIG2 STX12 LGMN RORA KIAA0319L PCDHA5 CMKLR2 KCTD7 EIF2AK3 TMEM263 CCNG2 ARVCF WDR87 LSM14B PBX2 RHBDD1 SYTL4 KDM6B TLNRD1 SPACDR TRIML2 CELSR3 PABPC3 MUC20 TNXB RRAD SLC46A3 ZDHHC11 PFKFB4 UBR2 IFI16 CPOX IFIH1 DUSP16 DLGAP5 TMEM229B SUV39H1 RFC4 ERP44 SDHAF2 EEF2K AHNAK ATP6V0A1 EDC3 RAB41 KLHDC3 TFAP4 GRB7 RYR2 ANKRD22 HNRNPH1 MAPK14 PLEKHA8 AK5 ADK CEP57L1 RASSF9 SRC CIP2A KDM5B SLC40A1 MIS18BP1 ZNF485 NUF2 EFCAB14 PLIN4 CNGB3 TKFC FTCD PLAC1 GLMP RPL41 TCAP KCNIP2 BRIP1 CMTM3 PLBD2 UTP23 RNFT1 SNIP1 RPL23 KLHL24 SLC25A22 SNRPB MRPS12 AJM1 CLCN3 SPON1 ZNF600 ZNF480 SCN1B SRSF3 AKR1A1 TGFB3 TTC33 PTPRN LYRM9 DRC9 REX1BD FCHSD1 SLC39A7 GINS1 TNFRSF10C RPL18 DHRS7B PRC1 SDC2 FYCO1 GPN3 PI4KB SNCB TSBP1 MMP12 ENOSF1 MLIP CXCL2 HSPB8 IFI6 YPEL5 MBNL1 MED30 CLEC18B SMPD1 ALG10B NUTM2A EIF4A1 RECQL KRT2 RPL10A TRANK1 FLYWCH1 IRGQ ARSD CCDC183 BRI3BP KIAA1614 PAGE2 CKAP4 RPE LSM5 MANEA ZNF704 ASRGL1 BCL9 KHNYN ASIC3 KAZN PPCS IFT46 TOGARAM1 OSBPL10 RIBC2 ABCC3 CARD14 LIMK1 FBXW4 KLHL36 TMEM273 SH3BP5L CCDC88B TNFRSF9 PLPP5 TTK FANCA RPS7 PARP14 UBC TFB2M EZH1 NOC2L GOLGB1 IFIT3 WDR4 DRC10 DTX3 ITM2B SLFN5 PARPBP CALB2 SPTBN5 SOX18 EIF2S3 BBC3 PCDHA4 ZYG11A MKI67 C1QL1 RABL6 AP5Z1 PPP2R1B ARHGEF39 ZBTB47 ACRBP EEF1AKMT2 RPS9 PLK1 STAT4 FAM227A FUZ ASB14 MANSC1 EYS ZNF362 RBIS EEIG2 RBL1 CDNF SYNPO SPATA2 YIPF1 MINDY4 TNKS2 SRSF7 C22orf39 DPEP3 PANX1 DNAJC30 SEMA7A NCAPD2 ATAD2 ARHGAP27 CROT GAB2 SLC15A3 SRBD1 TRIM38 NHLRC4 HMGB1 CREB5 CHPF MINDY1 RSPH4A KCTD9 TMEM25 GLG1 MYOM2 NIP7 MRRF PAK2 TRA2B RPL3 PIK3C3 DNAJC17 ENTPD8 SESN2 PLLP EMC7 CAPN6 CNN1 LRRFIP1 GPX3 CDC45 MYBL2 ZFP36L1 TRIM71 SLC35B2 TNFAIP3 CYP24A1 SMAD7 RPL11 KDELR1 CRIM1 EPB42 FANK1 RPL13A PODXL2 SUPT3H TMEM219 NUDT17 ARID5B IP6K2 ZNF98 NDC80 GPNMB ZNF286A RPEL1 MAP3K13 CGB5 RPL39L FERRY3 PRODH SIRT4 RUMY4 NAGA CRY2 MSH5 UBTD1 P2RX2 LIPA SCOC OPTN ABHD8 ADAMTS1 UBL7 OSMR PSMB6 CA11 CPAP DIAPH3 SYNGR1 ENOX2 NATD1 HLA-G TAPBP DYNC2LI1 HOATZ HRH1 TNFRSF10B UBE2C NMRAL1 SYT3 SLC16A6 RGPD5 SLC2A3 FN3KRP APBB2 RANBP6 PKP4 SPTAN1 BLM USP11 RUMY2 ADAMTS16 CLSTN3 CCNYL1 SCAMP2 RFC5 FBXL18 SLC67A1 ANTXR2 NOL4L H2BC12L TMEM97 PCSK1N RAB29 CIT EDRF1 JUNB PIK3CD CELSR1 TRMT61A ARFRP1 HPS1 PCDHGB1 ADD1 FAM171A2 ALG10 SF3B3 PTAR1 H4C8 TRIM25 ARHGAP11A E2F1 GSAP CYP21A2 RPRD2 MAST3 RAD18 OASL CRIP1 SRFBP1 ABHD16A RRM1 CKAP2L FBXL15 IGF2R MED23 SIRT3 HRAS GPR157 PCDHGA4 ZNF597 TMEFF2 MRE11 KIFC1 FCHO2 ACTG1 AAR2 IRAK2 BUB1 MOV10L1 COL21A1 C3AR1 LRIF1 AATF CKAP2 ATPSCKMT JSRP1 TMOD2 ASB7 CCDC148 CCDC90B SF3B1 FAM20C IFRD2 ELMO2 DNAI1 SMC2 SACK1G SEPTIN11 TLR10 CCDC61 ADGRV1 BTBD19 MZT1 VASN KIF18B DNAH7 SLC25A5 CNKSR1 RNF144B ALDOC CENPM PMM2 DNAJC8 PINK1 GNG7 CENPL GABRB1 CLIP3 SPAG5 GCNT2 SEL1L RCOR2 CDC23 BIN1 SYN1 YPEL3 STIL COL8A2 TMEM88 TBC1D10A LIMA1 PDK3 HNRNPA1L3 WBP1L MSRA SGMS2 AURKB SLC6A15 PRICKLE1 ARAP3 NPIPB6 YIPF6 PAIP2B UBE2O SLC12A5 FAM168A RAD51 SNRPG CCDC69 RPL7 NDUFA8 NEGR1 KIF11 ENKUR LRRC42 CLCN7 KPNA6 DOCK10 EMP2 IFI44L SERINC3 ZNF821 SCARF1 BLZF1 SGO2 SLC38A7 QSOX1 OLFML2A PUS3 ARL6IP5 KCNC4 TUBB8 CASP7 CD70 ELOVL3 TOM1L2 TIMM50 MRPL12 COMTD1 PLEKHO2 LMCD1 PHETA1 RPL8 PLAT ERCC6 ZNF695 PKMYT1 RBM14 RPL18A THNSL2 FBXO16 GABARAPL1 MYORG RPS4X PEX11B BRCA1 FICD AMN1 SUPT5H ARHGAP11B POLA2 SOCS1 TFE3 IFIT1 SHLD2 CCZ1B NCAPG TP73 ARMCX3 SATB1 PPP1R21 PAQR4 STKLD1 EXOSC2 C12orf43 SMPD3 ARPC1A ACSL5 GNB1L ARL14 SDF2 CCDC18 PRCP CYP2W1 DDIAS IL7R CEP55 COL11A2 CASKIN2 LMLN GRIN2D ADRA1B CCNB2 IST1 TMEM62 TES DUSP9 TBC1D20 CCT4 RAB15 HOXD13 EPDR1 SKI CNTNAP4 RICTOR BBS12 HIC1 ROBO4 LRRC41 BCL11B TMSB15A ZNF804A NF2 FAM111B MISP CXCL17 HINFP B2M SRP14 RPL36 SGO1 HDAC5 RPS3 APLN AGTPBP1 ZNF596 CBX7 PTAFR NUTM2E BTG2 TMEM168 KLHL41 DNALI1 SPC24 ZNF649 MUL1 SIVA1 MYB SACK1E MFGE8 ECM2 TAGLN KIF20B TCAF1 GPRC5B SLC25A6 RNF170 MAD2L1 PPP2R2C INTS14 BTN3A3 ANKRD18B RETSAT TMEM236 SP140 BOC DCAF5 ZSWIM4 CLSPN RBMX JOSD1 MAP7D2 MLLT11 PDXK ANKRD36B KHDRBS3 HYLS1 ALG2 PPP1R3C SPC25 IQSEC2 TEKT4 HAGHL SEMA6D LCMT2 SLC48A1 H2AC15 KYNU AQP4 SLC6A14 SH2D3C NKPD1 SLC25A34 TNFRSF11B C1orf198 SLC9A6 FAM234B MOB2 KIAA0513 CA2 DTL BEND3 DIAPH1 TRIM16 PML GADD45B HNRNPD DR1 ENTPD7 SLC27A1 PLD3 NEK2 GJA1 BRME1 UBE2T PLPP1 BORA CALCR ZNF133 RANBP1 TMED5 LRRC69 ITGAX ARRDC2 IER5L ORC1 ZNF92 RPL37 STX6 TIMM13 PREX1 EGR2 VWA7 PON2 CREB3L4 C2orf72 FBXO32 RETREG3 LDB3 UBE2S CCDC71L ACAD9 C1orf53 DMC1 WIPF1 CBX3 CCNJL PIP5KL1 LRRC3 FOXO4 DDX60 CNP VLDLR PLK2 CDK2AP1 BMF RPL17 GDE1 RPS10 SGK3 CDKN1B FAM222B SLX1A MTG1 DUT IL34 PCMTD1 KLHL22 FAM161B HTATIP2 FUT7 ELL2 C1R ORAI3 CENPE ZBTB7B VCAM1 WASF2 GARIN1A TP53TG3 HMBS GAS2L3 GJC1 BTN3A2 TRIM26 H1-10 SAA1 TRIM52 PTPRR SLC6A13 APBA3 SLC35A1 RAB14 EFEMP2 CCNB1 POLD1 KANSL1 RTN4R GUCY1A1 COX7C PHF21A RO60 TSNAXIP1 DLX1 MOB4 AGAP2 POLK C12orf56 SLC22A4 KIF2C POLR2E LRRC66 ABHD4 MTBP ZNF222 ITGB1BP1 BCL6 HAS3 GALR2 RNF43 CGB2 ZNF862 EBNA1BP2 TET2 QRICH2 ATP10D TNIK SMCR8 CEP152 TXNDC2 ARL5A IZUMO4 GET1 HIC2 TUBA1B ZNF117 SCN2A CCNA2 DBF4B FBXO5 GPR137B TJAP1 SAMD9L SAMD9 IL6ST SOX2 H2BC21 BAAT SLC35D2 IRAK4 OSBPL7 APOL3 TRIB1 PPM1E TM2D3 CYP39A1 ZFAND2A DCP1B CDC7 HEY1 MOAP1 B9D2 UCN ZNFX1 HMGA2 DGKI ZNF738 TLR3 CFAP74 CEACAM19 INCENP CTCFL PLCD3 ECHDC3 DOCK9 BAIAP2L2 TEDC1 LGI4 BAHD1 LRRCC1 PAXX TRIQK FIBP RNASEH2B CCDC126 B3GNT2 PDCD1LG2 TK1 HAPLN3 CTDP1 CDK8 ALKBH5 ARRDC3 PRNP KCTD16 ERFE ZNF589 PSAP BAMBI CHMP6 NUP107 HS2ST1 DIO2 DYNC2I2 CDC20 ZNF540 PARP12 DUSP2 RNASEH2A RAP2A TMEM242 DNAH6 USP30 RPS26 CENPU DGKH LRFN4 AXL SMC4 ZNF699 PHB2 GRAMD2B IP6K1 CFAP263 SPDL1 EME1 PCLAF VASH2 ATP6V0D1 TPBG TCEA1 RHOXF2B ATXN7L3B MMP15 RGS19 EFCAB7 PTPN21 MCM4 TASOR ABCC11 ERBIN LURAP1L MIMS2 ADHFE1 NCAPG2 CSRNP1 P4HA2 DNA2 VAMP2 H2BC13 SQSTM1 E2F7 FANCD2 TMEM132A DOCK3 ITM2C ZFP91 HELZ2 MGAT4B RRS1 ZNF770 LAPTM4A MAPRE3 MAGEA10 CRISPLD1 TTC9B RNASEL SERPING1 CRLF1 QKI TMEM200B TP53INP2 BDH2 NLRP4 TMEM67 NME4 ZNF283 TATDN3 DRC3 NCSTN WARS1 RCHY1 BCL2L13 FADS1 GINS4 TGFBR3 PGM2L1 NUDT15 HFE CCDC120 GPR20 H2BC18 LYPLAL1 RPL5 BTAF1 FRRS1 CKS2 NXPH2 CDC6 MINK1 BLOC1S2 MAP7 GPR107 CD9 CD83 SKA2 IL13RA1 LFNG ADAM19 SPOCD1 CLEC18C PKHD1L1 LMBR1L CCDC157 AGPAT3 GZMM CLIP4 ZFR2 OR6C70 CRTC1 ESPL1 TMEM143 SLC4A3 ZNF347 CDCA3 EIF4G3 NLGN3 LDAF1 LRRC8A CEP126 KLHL32 CDH4 CAND2 CASP8 STARD5 INSYN2B NUTM2D CPNE1 DCLRE1B MED15 FBXO10 CGN RTN4RL1 ANP32B METTL26 NUDCD1 GAP43 C17orf107 C4orf46 TBL3 WHR1 WDFY1 FEZ1 HORMAD1 DNMT1 CDYL NPRL3 ATP6V1B2 SERBP1 CCDC169 UAP1 UBE2D1 VRK1 SEMA4D NUTM2B VAMP1 CHURC1 COL16A1 MAGEA9B LVRN MAPKBP1 TUBG2 TTC39B PLEKHM1 MAML2 PEX11A RPS15 TMEM50B PDPN ZNF492 DORIP1 WDR62 PLAAT4 YJEFN3 HSPE1 EPHA4 BCL2L2-PABPN1 ABI2 FAM219B TXNDC5 DSC2 RNF146 ISG20 DENND6B IQUB ERCC6L USP18 BOP1 IL17D TCP11L2 CPLANE2 ZNF157 NDUFAB1 TYMS GPR37 TRPM6 PRMT6 STK35 IRF9 GLRX SNRPE RPS8 NOP58 PANX2 WSB2 PRKAB2 POM121L2 H3C10 SGTB CILP2 EPHB4 RPA3 SLC39A13 HSPA6 FOSL1 ECM1 DEF8 KDELR3 PITPNC1 RPL36A CHMP1B HAUS7 TIMM10 ROM1 ZNF254 ASMTL CASP10 TAOK2 SLITRK5 JAK3 MAML1 CCNP ADAM17 CATSPERG TAPBPL CLMN SPRTN GBP3 SLC25A27 C5 PRKCA MAGEA9 CDKN3 ERICH3 ADGRB1 EIF4B CECR2 BIRC5 HBP1 N4BP2L2 FAM43A TMPO SPIN4 CCDC86 CHMP3 ZNF519 SEPTIN7 NDUFAF8 TSPAN12 ECH1 AMN RPS6 PLA2G15 C19orf38 MATCAP2 ACER2 GALNT5 HJURP FOXS1 MC5R ZNF385C MRPL37 GPR132 RPS18 CEP19 RRP15 GEN1 BANF1 SCAMP5 SCN3B RPS3A SRSF2 MCTS1 RPL10 CXADR ATAD5 ANLN PRMT9 TRAF1 NCKAP5L PRRX2 TMSB15B KCTD20 SLCO4A1 SLC35F5 KIAA1217 MSANTD1 LGALS3BP SAXO2 COG7 DHX58 RPL35A MPZ ABHD14A YBX2 CYB561D1 MSRB3 WDR91 GABRB2 TFAM PARD6B H2BC5 PLEKHA4 F2RL1 FABP5 DOC2A RPL31 RAPGEF6 TFDP1 ERCC6L2 ASPM MFSD1 COBLL1 CHGA RPL29 SLC2A12 KLHL21 RPL38 ADI1 JPH1 SERTAD4 KIF20A TELO2 SMPDL3A CALR CENPF LAMP3 ANKRD40 DNAJC7 ACSL4 BEX1 UHRF1 KIF4A ABCA1 FBXW9 CLEC18A HSPD1 PTN NCAPD3 PTTG1 TNC INAFM2 PITHD1 KDM4B GMNN GREB1L PEDS1 HMGB2 GPT DPYSL5 PLEKHH1 SLC25A10 FOSB DYNC2I1 NR1D2 DGCR2 BRCA2 RIOK2 AURKA ENPP1 CCRL2 FJX1 JUP SIPA1L3 MGAM CRELD1 CLOCK CALCRL PDZD2 CCDC28B E2F8 LRRC20 ACSS1 ARHGEF6 AIRIM RPL35 MLLT6 TOM1 CTSV KIFBP PRPF38A HNMT HIF1AN TAS1R3 LMF1 LYST IL10RB BCL2L11 IL17RA ASF1B DPH6 CKS1B SERTM2 ACBD5 BBS2 HNRNPM DNAJB9 CAPG TSLIG2 KCNQ5 PRIM1 FUCA1 NPEPPS DEPDC1B CCNA1 PIGS IVNS1ABP TDP2 CYGB NPC1 TASOR2 SUCLG2 PSMA7 SSTR2 DARS2 ADGRE1 CENPW ANKRD10 PCNA PTPRB PRKD1 HMG20A MRPL24 UNG SLC26A11 CGB1 IFITM10 IFI44 CLDN4 PLA2G4C AFTPH KLHL26 BATF3 LYPD3 FSBP PLAC8 ARHGEF33 EPHB2 ANKRD35 ELFN2 PROS1 TNN YAE1 MFSD8 TMEM135 RPL37A IQCB1 TULP4 PTX3 POLE IGDCC4 KCTD21 H2AX MYO1C SH3RF2 RDH11 DEK CENPH UBE2Q2 ECT2 PNP DNAAF4 TRABD2A ALDH18A1 XRCC3 SPAG17 CGB7 GTF2H2 ZC3H8 PLEKHG6 SOCS2 ZNF165 GID4 RPS16 RPL12 CYB5D2 TMOD1 FKBP15 TMEM158 RAP1GDS1 CPA4 SAR1B HMGB3 CCDC15 TLR6 SEMA4G DDAH1 FLRT3 GNAL CDKN2B NRGN SFXN3 SMARCA1 ZZZ3 RAI14 PPP1R42 BRK1 CCT5 CCDC28A CDHR2 AQP3 MKNK2 GPR156 H2AC25 CTRB1 SLX1B TCF19 RINL NUP50 HMG20B SNX16 PRR11 ELF1 NEK10 RHBDL1 SERPINH1 DUSP3 TUSC2 CD58 TRAPPC6B FIGNL1 CLU RPL19 SLC11A2 PCDHGB2 SHROOM1 ANO3 SLC25A41 COQ10A PTPRU SP110 EGFR KNSTRN KIF5A SLC22A15 CFAP300 ULK1 LRGUK ATG101 OSGIN1 FHDC1 RAD51B NTHL1 NCAPH FZD8 SPAG6 RGS2 ATP6V0D2 LHFPL2 G0S2 MYLIP HAUS6 NTM ABCC6 TESK2 IL15RA ACOX1 CLN5 C12orf76 PRR22 FAR2 TMEM184B STC2 CSRNP2 EPB41L4B LRRN4CL ZFYVE26 SAC3D1 COPS7A DNAI7 CDS1 BEX4 LAMC2 RP1 SLC43A2 CCNJ CALHM5 GTF2E2 TULP3 UTP20 CCDC17 ZNF554 LRP3 DCAF10 COL6A1 ZFP82 IRS2 FAM90A1 DUSP22 CAMK4 MRPL9 CUBN FAR1 TCTN2 APOL2 PAGE2B ARHGAP29 RAC3 LIPH FBXO38 BBS4 RNF39 BLCAP ABLIM3 SNRNP25 H2AC18 PLEK2 H4C9 B3GNT3 IL2RG HLA-B CCDC80 MDGA1 SLC6A16 GAMT TNRC6A MLYCD C9orf43 ERO1B VSIR SNRPD2 POLR1E GBF1 PHF7 ANKRD20A1 BAIAP2 TMC7 CENPK CAPN3 SUPT16H HNRNPA1 FKRP OAS2 ZFP30 SAP30 TMEM106B MFAP2 HOXB6 MOB1B TUBA4A ZNF425 DDA1 PLSCR4 LRATD2 CENPN SGPL1 NPM1 WDHD1 GFAP TPP1 MMP11 NIN CRH RNF149 RPL21 H2AZ1 CDC37L1 PHF14 ZMAT3 ZNF280A CASP8AP2 GRAMD2A AHR TMEM220 OR51E2 PMEPA1 ZBTB46 C1orf216 CTAGE15 ST8SIA6 FBXO27 TNFRSF1B CTRB2 HLA-DMB GGT7 SKA1 HMMR TFRC MRPL23 ZNF45 STING1 GCC2 SELENOP LACC1 BTN3A1 MEGF10 CPT2 POLQ GHDC SIDT2 SLC38A10 PTP4A1 FHIP1B NUDT8 CCT7 LRCH3 CHML DZANK1 NEB TNFSF15 PTGES2 TMEM63B BEND6 TRIM54 ZNF774 RTEL1 ECHDC2 SRP9 IQCE LYSMD2 SP100 SLC9A9 GSTA4 PCDH1 NEK9 H2BC15 PRSS50 TECPR2 SERPINB2 SPATA6L WDR86 BSN DIAPH2 MAN1B1 DNAAF1 CPNE3 FKBP14 PGPEP1 MAP3K1 NLE1 SMS TFAP2E LGALS1 SLC29A2 BCLAF3 NDE1 CENPVL1 H6PD GPC6 HOXB5 MGRN1 MDFIC CSGALNACT2 EVI5L UCHL5 MR1 PSD ATP6V1E2 CPEB4 ZFAND5 CDKL2 WDR76 CHTF18 CDCA8 E2F2 TSPAN5 DDX25 PBK C2orf66 RPS14 ZNF223 PPM1J GGACT WDR48 ERI1 PEX11G SCAMP4 MTMR14 HERPUD1 SYVN1 DOLK PCYOX1 BCAS1 HOXA1 SPAG8 ITPKC FAM81A ZWINT ZSCAN18 SIRT7 TTC23L MEF2D TAF9B NHP2 GNAZ GTSE1 RPL6 BRPF3 CXCL8 LACTB CLDN16 HNRNPUL1 EGR4 PPP2R5A SNAI2 SNORC CLN8 REC8 STAT3 CD109 LDLRAP1 RPL9 PANK2 P2RY1 B4GALT1
Column: 41467_2018_6247_MOESM5_ESM.xlsx-S2_9_Heatmap_value_of_fig_4e-annotation
Caption: with the cells treated with a non-targeting shRNA (Supplementary Fig. 8a–c and Supplementary Data **2**)  Supplementary Data 2

Genes (575): RGS9BP BCAT2 SLC39A13 POC1B-GALNT4 WDR31 EML2 BMS1 RPL37A STX6 SREK1IP1 IFT56 MRPL51 SLC39A3 CNBP INTS5 TMEM60 MRPL58 DGCR8 MCM7 SDHAF3 HMGN4 MDGA1 NUMBL POLR3B NDUFB7 PGK1 HOXB3 PCYT1A CAPNS1 GTF3C3 SLC35H1 TNPO1 C19orf47 RPS7 RPL8 TRAPPC9 PLA2G7 NUP210 TXNDC9 TMEM68 PSMF1 NXN SMIM20 MBTPS2 CSNK1E PPID MRPL1 PEMT OTUD7B NAA20 DUS1L TRDMT1 NSD2 CDH22 MTERF4 SEMA3A EID2B SNRPB CPPED1 DRAP1 EEFSEC ZFP30 FBXO22 ZNF396 WDR77 KCNMA1 MRPL39 WRNIP1 DNAJC2 MPHOSPH10 ADGRA2 CCNE1 RPL35 NDUFA11 TDP1 CCDC77 SERTAD1 EEF1A1 ICMT CCT8 APOE TSLIG3B CDCA4 TEFM MCM3 MFSD12 FRA10AC1 MAD1L1 FANK1 PDCD2 HSF2 U2AF2 ZNF668 ALG3 SPAG8 MCM2 HMG20B DBX2 VPS45 STK10 EXD3 TMEM128 C8orf33 VPS39 RPL5 BAZ2A TARS2 PDRG1 PDXK QPCTL KRR1 IPPK ATXN7L2 RRP15 TEDC1 DPAGT1 ALG10 PTPN21 ACSF3 CCDC97 DHX33 AQR TSSC4 HIRA RNF6 RBBP9 EIF2D C10orf88 FANCA RPS15 TUBGCP3 MRPS31 RPS3A GALNT13 GRPEL2 TTLL9 GIPR VASP ATPAF1 TMA16 TCEA1 RBM28 H2AC11 TMEM145 CCAR2 KDM4A TACO1 NUDCD3 SMIM11 RPL17 C16orf46 SAR1B SF3A3 RPL24 YLPM1 MAP2K5 RPS15A RPL11 TMEM129 ZNF384 ZNF623 RPL36 POU3F2 ZNF850 DMAP1 BBS1 ZHX1 UTP3 FBXO46 PCTP COMMD2 LAS1L RAP1GAP2 RPS10 ANKRD40 METTL15 BLOC1S3 TDRD12 PHF20 E2F3 PLEKHM3 FEN1 APEX1 MEIS2 H2AC6 ZNF165 HNRNPL CHAF1B C12orf76 FBXO5 HNRNPA1L2 TGFB1 ADPRHL1 RPL18 EXOSC4 MTCL3 MPDU1 UBIAD1 SELENOH KAT2A MTRR EEF2 RUVBL1 TXN2 DYNC1H1 STARD3 CPSF1 WDR25 PCNA RPL10A HUS1 PDGFB ZNF574 INSR PANK2 FBXL14 RPL6 CLSPN YJU2 NKIRAS2 MEIG1 GOLGA3 RAP2C ANKLE2 NDUFS7 APP SF3B3 BCKDHA PGAM5 TECPR1 MCRIP1 C17orf75 YBEY BRWD3 ZXDC KHDRBS1 SRRT ARLN MSL2 AFG2B MKLN1 EXOSC2 MTRF1 MRPS22 TRPM8 EIF3F RNPS1 CCT4 SAP30L ZNF367 NBPF8 GXYLT1 TSEN15 AHSA1 COQ3 RESF1 ANTKMT IMPA1 THEM4 TTC4 TMEM69 WDR24 RPS4X TIMM50 DCHS2 DLGAP4 ALKBH3 EIF4G3 ERGIC2 GLO1 AAR2 TRIM56 ZFP62 EIF3K KIF22 NTM TOP3A TOR1AIP1 SEC13 USP39 SEC11A STK3 PPHLN1 PRDM6 SOX4 AZIN1 PIGQ PTP4A1 MAD2L2 MKRN2 MTIF2 FGFR1OP2 FBL TMEM91 ZER1 MAN1A2 JRK PNN ZNF461 CHAF1A BRF1 ZNF180 TVP23B CFAP298 ZNF622 RPS2 PPM1H AP3D1 PRIM2 RNF4 GTF3C5 ZNF526 MED23 SLU7 VPS51 STOML2 POLR1B KNSTRN EDRF1 MIGA2 RFC4 PIGL INO80B RFC2 E2F1 AGO3 POLD3 MTMR9 RPL13 TUT1 RPL3 RPL7L1 ARL6IP4 RNF220 ZNF410 GOLM2 TMEM242 YEATS2 RBM42 MRPL48 ZNF846 NUP54 SRP19 ZFR NUDT19 EIF4A2 DCP1A GBA1 RPL32 NSFL1C AEBP2 COPS7B GOSR2 ANAPC5 PYURF FBXL15 CCNC CACNA1A ZNF581 TCP1 BRF2 CLOCK USPL1 IGF2BP2 ZSCAN22 NDUFAF1 NR1H2 RPL15 DCAF10 NOSIP RPL38 NKAP ZNF793 TECPR2 TNPO3 MRPL40 PHF21A MKRN3 LRFN1 SLC35A3 ZNF250 EMC8 ZNF770 MRPL44 MAN2C1 NFIA MCM6 ADGRL2 WDR62 EZH2 POC5 KCTD8 NOL12 RPLP0 PPP2R2A METTL27 WDR36 ABRAXAS1 ERI1 CCNE2 ZNF519 SNX16 VPS25 EXOSC3 PHRF1 ZNF837 TRMU GPI TBC1D19 MACF1 MRPL3 PUM1 ITPKC RPS19 ADGRL1 RPS3 DRG2 MPLKIP VPS13B CDKN2A ARPC1A MED18 SLC33A1 EIF3D EEF1G NFKBID POLR1E TSEN54 RAB11FIP3 RBL1 SMYD2 ACOT9 EXD2 ZNF790 MNAT1 FAIM RTTN EMC4 CSTPP1 ZNF580 SF3B6 DPH7 SCAND1 TM9SF3 EIF4H ZNF718 HDIP1 MYBL2 TOMM5 CTDSP2 DDX11 SHARPIN ATG5 NELFB ZNF579 NMNAT1 TP53INP2 RPS14 PUS10 TBC1D13 NFIC LSR RSBN1 ECHDC1 RSPH3 RPL41 MECOM RPS16 RPL29 ZNF462 USP1 DSTYK H2AZ1 TMEM245 ZC3HC1 BAZ1B SNRNP27 LTV1 RFX3 UQCC6 HDAC8 SMG8 FGFBP3 STX16 GBP3 TOP3B ZNF391 LSG1 TUFM ZSCAN9 FZD1 UBE2V2 GFUS AURKAIP1 XRCC3 MCAT TTC23L RPS6 PXK EID2 ZMPSTE24 ERH FEM1B RPL31 KLHL20 BAG5 AGK OPA1 SOX5 SLC27A5 FBXW8 TUBB2A RPL26 RPL7 LMAN2 CCDC57 VGLL4 SAMD4B CAPN2 E2F5 MRPL16 SLC17A5 TMEM41A RPL37 MINPP1 ZNF398 DPY19L4 C18orf21 EIF4G1 CCT7 PDCD10 MTG1 MUC3A CRCP CDK5RAP1 CHN2 CYREN UNG DTX2 NR2F1 NDUFB3 BLOC1S6 MTHFD2L DDX1 AKIRIN2 EXO1 CEACAM19 LRRC8A ZNF570 RPL27 DPP9 RPS8 RACK1 CSNK1D UBE2I HIGD2A GEMIN7 TMEM222 GRB2 KIF27 RPL12 ALG10B PUF60 ISY1 MLLT3 INTS14 RELB ZNF141 SETD6 DDX55 MYBL1 VCPIP1 EDC4 B4GALT7 TOR3A
Column: 41467_2018_6247_MOESM4_ESM.xlsx-S1_1_ZZZ3_ChIP-seq_peaks-Genebody
Caption: first investigated its role in ZZZ3 binding to chromatin. We performed ChIP-seq experiments in H**1**  Supplementary Data 1

Genes (468): TMEM128 MTERF4 ZNF165 AURKAIP1 TP53INP2 SRRT CFAP298 LSG1 PHF21A TRAPPC9 ANTKMT CLOCK DDX55 RSPH3 ZNF141 INTS5 UQCC6 SRP19 BANP MYBL1 MCM6 RESF1 B4GALT7 CCDC146 RPL29 MEIS2 YLPM1 CCNC PRDM6 RFC2 TMA16 ZHX1 ECHDC1 ZNF622 ZNF302 TBC1D13 UBIAD1 PDCD2 CHN2 DGCR8 OPA1 HDIP1 SAR1B TEDC1 ERGIC2 HOXC4 CDCA4 RBM28 E2F3 HSF2 HUS1 FBXL14 MED18 RNF4 MKRN2 EID2 REXO4 HOXC8 GMEB2 POC5 FBXO5 MDGA1 RNF6 TSEN15 POLR3B TARS2 VPS45 CSNK1E MSL2 GALNT13 ATXN7L2 MAN1A2 ZNF718 ZNF367 PSMF1 SMIM11 ADGRL2 TTC23L NUDT19 ADPRHL1 PPID ZNF410 H2AZ2 DMAP1 SAMD4B AQR PYURF CHAF1B ACOT9 RBL1 DDX1 SLC44A1 HNRNPL POU3F2 MAD1L1 MAN2C1 AAR2 CPSF1 PLA2G7 SEMA3A CCNE1 NXN MTR ANKLE2 TECPR1 KNSTRN IMPA1 RPL26 COMMD2 GBP3 BCAT2 CLASRP PPP2R2A YJU2 NFIA DPP9 UBE2I TACO1 ADGRL1 TUBB2A UTP3 MED23 ZXDC RBBP9 BLOC1S6 LSR VPS39 ZNF396 GBA1 TMEM91 PUM1 ZNF579 TRDMT1 C10orf88 MRPS22 EXO1 MYBL2 ZFP30 TOR1AIP1 RPL35 ATPAF1 NDUFC2-KCTD14 MRPL48 RPS7 SOX5 RPS6 CHCHD2 PCTP RPS3A RPL27 ALG10B HMG20B RRP15 MRPL3 CLSPN E2F1 GOLGA3 DUS1L TBC1D19 TVP23B NDUFAF1 MCOLN2 KIF27 TOR3A EVX2 SNX16 UBE2V2 RPS4X DNAJC25-GNG10 RAD54L2 GFUS NUDCD3 ZNF462 ANKRD40 SELENOH PGK1 EIF3F COQ3 EIF3D TSSC4 RPS19 ZFHX3 MCAT ISY1 KIF22 FANCA ZFR HMGN4 FBL CTDSP2 C8orf33 POLD3 TM9SF3 RPL5 AEBP2 PDGFB EIF4G3 MCM3 EXOSC2 MEIG1 EID2B MTHFD2L TMEM41A ZNF384 FANK1 VASP MUC12 CSTPP1 ACSF3 USP1 TNRC18 MRPS31 ZNF770 VPS25 TOMM5 ZNF461 BRF2 SLC39A3 MTIF2 EIF4G1 PDRG1 EIF4H EIF2D CCT4 SNRPB SPNS1 FOXS1 ZER1 ZFP62 RPL32 APOE TMEM242 INO80B CCDC200 ZNF790 PTP4A1 METTL27 RPL11 PGAM5 OTUD7B VGLL4 ERI1 IPO4 RPL38 ABRAXAS1 MCM2 ZNF837 RFX3 CCNE2 PXK PCYT1A VPS51 EEF1G SLC39A13 WDR74 MRPL44 RPS14 PLEKHM3 EDC4 RPL37A CDH22 MRPL39 MFSD12 ARF3 ANXA2 ZMPSTE24 DHX33 RUVBL1 AP3S2 BMS1 RPL7L1 AKIRIN2 ZBTB45 MAP2K5 CCAR2 SMYD2 RBBP5 USPL1 PHKA2 KCTD8 COX16 ARLN MRPL16 MNAT1 CXXC4 FAIM PANK2 DHX58 FGFBP3 DRG2 EEF1A1 SF3A3 STARD3 TUBGCP3 POLR1B TTC4 DCP1A PLPP6 SCAND1 STOML2 STK3 IPPK MRPL58 SMG8 RPS16 GPI BBS1 FBXO22 MLLT3 CACNG8 AGK SOX4 DPY19L4 MAD2L2 CRTC1 NOL12 FBXW8 TDRD12 ZNF827 DBX2 WDR24 BAZ1B ARPC1A FEM1B ZNF391 STX16 NKAP SEC13 TOP3B SEC11A FRA10AC1 NDUFB7 SERTAD1 RPS10 DYNC1H1 EEFSEC DPH7 ZNF623 CDK5RAP1 HNRNPA1L2 RFX7 SETD6 ALG10 C17orf75 MECOM VPS13B EXD2 PEMT MBTPS2 AP5Z1 DPAGT1 MTMR9 KRR1 KHDRBS1 COPS7B LTV1 CPPED1 TUT1 PNN NPAS3 PRIM2 SEC22B CNBP EZH2 EIF2B5 CSNK1D ZSCAN9 WRNIP1 C16orf46 GTF3C5 FZD1 SCGB1C1 SNRNP27 ADGRA2 TNPO1 NSD2 RPS15A NUP54 GXYLT1 RPL31 THEM4 E2F5 TXN2 GOLM2 SLC17A5 RPL24 CSTF2T TEFM MKRN3 RPL6 PUF60 LMAN2 RTTN SLC33A1 ZNF846 LAS1L DCAF10 EXOSC3 GLO1 MPDU1 CCDC57 ARL6IP4 AFG2B RPS15 GTF3C3 POLR1E NR1H2 RFC4 ZNF250 CAPNS1 SDHAF3 TRIM56 KLHL20 GOSR2 ALKBH3 MTOR SHOX2 HOXA9 CYREN NDUFS7 SLBP ZNF180 C18orf21 MTHFD1 GIPR NUP210 TRMU MLEC POP7 TSLIG3B CALU CCT8 BRWD3 MTRF1 UNG STX6 WDR36 MTG1 CCDC97 HDAC8 GRPEL2 WDR31 BAZ2A ATG5 ZMYM3 NAA20 SMIM20 AGO3 IFT56 SLITRK3 SLC35H1 EMC4 ZSCAN22 TMEM245 ZC3HC1 AP3D1 CRCP FAM168A SLC35A3 DSTYK NSFL1C RFC1 MEGF8 RPL36 MRPL1 BCL9 ANAPC5 IFTAP
Column: 41467_2018_6247_MOESM4_ESM.xlsx-S1_1_ZZZ3_ChIP-seq_peaks-Nearest_TSS
Caption: first investigated its role in ZZZ3 binding to chromatin. We performed ChIP-seq experiments in H**1**  Supplementary Data 1

Genes (749): ATG5 COMMD2 PRIM2 MACF1 MRPL16 RPS15 PRKDC IGHMBP2 ZNF570 HMG20B STARD3 CPSF1 RPS2 MLLT3 KCTD2 EML2 ZNF574 CCDC97 EDC4 FAIM ITPKC NFIC SLC27A5 MRPS22 U2AF2 WDR31 FEM1B GOLM2 NOXA1 MRPL39 ZNF569 MYBL2 SLU7 TECPR1 TMEM245 C6orf89 TEDC1 POC1B-GALNT4 SF3A3 GOSR2 CCNC KDM4A ZNF793 VPS39 PDCD2 RPL5 HNRNPL VPS51 RAB11FIP3 SMIM11 ZNF770 ZNF623 SMAD5 VCPIP1 FBXL14 GXYLT1 MIGA2 SF3B3 MCRIP1 PIGQ VPS16 OPA1 RPL7L1 THAP10 PHRF1 RRP15 SF3B6 FANK1 TUBGCP3 LTV1 DLGAP4 PTP4A1 GFM2 TRIP4 RPL7 MTCL3 PEX3 RPS16 CGGBP1 MPDU1 RPS20 TOP3B FGFBP3 MNAT1 SLC35A3 YARS1 CDCA4 NSA2 MTHFD2L NKAP SEC11A ACSF3 UBE2V2 FOSL2 NUP54 TBC1D19 UTP3 MYBL1 RPL37A CENPP BCKDHA YJU2 E2F1 PANK2 EXD2 FBXL15 POLR3B TTC23L ALG3 EDRF1 STK10 ANTKMT TDP2 MED22 MKRN2 HOXA9 MRPS31 MINPP1 REXO4 SLC39A13 S100PBP SEMA3A ZFR CLSPN CPPED1 RNF6 TOP3A ZNF646 FANCA DPH7 E2F5 SMG8 EZH2 PLEKHM3 ARPIN-AP3S2 GALNT13 GRPEL2 LAS1L RPL9 CHAF1A TUBB2A PSMF1 STX6 METTL9 CCT7 LSG1 ADGRA2 SNRPB ALG10 BAZ2A ARPC1A UBE2I ZNF490 RPS3A LRFN1 APEX1 NDUFB3 GFUS TOR1AIP1 EIF3K HMGXB3 H2AC11 VPS45 MRPL40 VASP PCID2 VPS25 POLR1B BBS1 ERCC6L2 YLPM1 SLC25A21 EIF3D CDK5RAP1 TP53INP2 GOLGA3 ARHGAP1 ZNF165 NDUFS7 CDKN2A RPS8 RPL3 NFKBID MAN1A2 TP53 TATDN3 ALKBH3 MED18 MCM6 SDHAF3 C19orf47 COQ4 NDUFS3 WDR24 NUDCD3 EEF2 KCTD10 RACK1 GTF3C3 RBBP9 RPL15 SLC17A5 TTC4 CEBPA SERTAD1 DCHS2 SRRT GRB2 C3orf38 IPO4 ZNF622 NUDT5 RPS19 SLC35H1 GIPR ZNF718 CFAP298 PCYT1A FAM227B MTERF4 PGAM5 MFSD12 DRG2 PPIL3 NDUFA11 KHDRBS1 GEMIN7 CXXC4 AEBP2 DPAGT1 EMG1 FBXO46 FLI1 INSR PFKM TIGD1 MTRR TCP1 CHN2 RELB DHX33 USP30 GALK2 PGK1 SHARPIN ZNF579 ZSCAN9 CDH22 MECOM PDGFB RAP1GAP2 LMAN2 PLPP6 HMGA2 ALG10B C12orf76 TM9SF1 GTF3C5 APP HMGN4 MTMR9 TRAPPC9 ARL6IP4 RNPS1 MBTPS2 SMYD2 CHAF1B C17orf75 DRC9 TSEN15 STX18 FBXO5 RPS4X VPS9D1 TMEM222 NELFB MPHOSPH10 TOMM5 TIGD6 MKLN1 TACO1 CTDSP2 C16orf46 RBL1 SSBP1 VTI1A RHNO1 PPHLN1 EMC4 BASP1 COQ3 NR1H2 ZNF790 EID2B DDX11 TMEM60 SLC20A2 RFC2 TEFM CSTF2T RFX3 ATP5PD POC5 FBXO22 NUP107 MTBP PDRG1 TYW5 DTX2 FZD1 MAN2C1 BAZ1B TMA16 PIGL BLOC1S6 SOX4 MRPL58 CUL4A ADGRL1 METTL15 ADAMTS13 ANKRD40 TM9SF3 TRMU ICMT INO80B EXO1 WDR62 GLO1 NFIA ZNF668 NIF3L1 PTPN21 RPS10 TECPR2 CSNK1D RPL10A ADGRL2 MAP2K5 TMEM41A MUC3A RPL29 ATP5PF TCEA1 C8orf33 H2AC6 HELQ SPAG8 DCAF10 SNRNP27 ACP2 RBM28 PUF60 EMC8 PHF21A RPL37 NIPBL ZNF180 MTG1 DGCR8 EXOSC3 JRK GSTCD MRPS34 MRPL48 BORCS8 RPS15A ADAT2 RPLP0 TMEM129 BRF2 CCT4 CACNA1A DDX1 ZNF461 INTS5 ADPRHL1 NSD2 DDX55 ZDHHC6 NUDT19 CAPN2 TTLL9 RPL41 KDM5A ZNF846 GUCD1 UQCC6 PRKG1 SYNJ2BP-COX16 TVP23B GBP3 MCM2 MRPL21 ZNF526 AP3S2 NDUFC2-KCTD14 WARS1 NUMBL COPS7B ERI1 PCTP PAXBP1 BRF1 DYNC1H1 PPID MRPL3 SNX16 RPL18 STOML2 TOR3A DCDC1 COX16 NKAPD1 C18orf21 KRR1 BMS1 TDP1 TYMS MSL2 KIF27 SRP19 NME1 EIF4E2 C3orf18 AP3D1 PPIP5K2 UBIAD1 SMIM19 ARLN ZC3HC1 SPATA6L DRAP1 EIF3F EID2 ZNF408 PHF20 AHSA1 ACAD11 EIF4A2 RNF4 H2AZ1 TUT1 SAMD4B EFCAB7 ATXN7L2 ARB2A FRA10AC1 UBAC2 CCT8 ERGIC2 PPM1H WDR83 RPL24 WRAP53 MPLKIP HSF2 AAR2 RTTN SREK1IP1 UBA5 RPS3 LRRC49 GABPA INTS14 PUM1 TRIM56 ZFP62 SLC39A3 MCM7 TNPO1 NDUFB7 FBXW8 ECHDC1 CCDC77 TBC1D13 NBPF8 ZNF141 AGO3 SLC33A1 NDUFAF1 RFC4 EIF1AD PRDM6 VGLL4 HIGD2A RPL12 NSL1 DNAJC24 RUVBL1 STX16 SETD6 NAA20 CDC123 ANAPC5 RPL35 POLR1E FEN1 ZNF580 RPL35A JMJD4 PHB2 TMEM68 HOXB3 CSTPP1 RPL17 DPP9 HEMK1 OTUD7B TGS1 PIH1D2 EEF1A1 RFC1 KIF22 KIAA0586 SENP1 CLOCK NMNAT1 INTS12 TSLIG3B ZNF410 DSTYK DNAJC2 EXOSC2 TDRD12 RPS7 RSBN1 NBPF20 SAR1B PYURF CEACAM19 VPS13B SLX9 TIMM50 C10orf88 UNG FGFR1OP2 MRPS18C FOXM1 NOL8 PXK PCNA TIMM9 WRNIP1 COA6 NOSIP RAP2C ZMPSTE24 TRDMT1 SNRPD3 ZNF367 NXN PCED1A TSEN54 RPL13 RPL7A ZMYM3 DBX2 EXD3 RPL26 NSFL1C PCLAF SLC4A1AP HDIP1 RPL6 ZNF391 BRWD3 KCTD8 POU3F2 BCAT2 RNF220 ZNF396 KAT2A XRCC3 PEMT PNN ATPAF1 ANKLE2 SUPT7L GBA1 ZNF398 ZFP30 CYREN ZNF837 LRRC8A ERH TMEM145 BAG5 METTL27 MRPL51 RPS14 MKRN3 AURKAIP1 RPL8 CRCP MCM3 USP1 ZNF850 TGFB1 TUFM ZNF384 ZNF250 SCAND1 RAG2 AFG2B ZNF519 NPLOC4 WDR25 MAD1L1 ZER1 MEIG1 NR1H3 TSSC4 EIF2D RESF1 UBE3B MTRF1 ECE2 ZNF205 SMIM20 EXOSC4 HNRNPA1L2 TMEM69 RPL36 TSPAN10 EME2 TXN2 ABRAXAS1 EIF4G3 RBM42 IGF2BP2 SEC22B RPL31 COPS2 RPL11 TMEM242 RSPH3 MDGA1 RGS9BP ACOT13 B4GALT7 MCAT PUS10 TMEM128 HUS1 TRUB2 USP39 QPCTL ZNF581 SAP30L PDXK WDR11 ZNF276 OSGEPL1 E2F3 RPS6 PSMG3 EIF4H CCNE1 ITGB3BP HDAC8 AZIN1 THEM4 CCDC57 IFT56 EEF1G AQR CAPNS1 BANF1 USPL1 NUP210 ZXDC ZNF462 MAD2L2 FBXW2 BLOC1S3 POLD3 CCNE2 RGS5 APOE MRPL44 CSNK1E EEFSEC TRPM8 SELENOH DUS1L WDR83OS KBTBD4 CCAR2 NKIRAS2 NOL12 TMEM91 RPL38 MRPL30 ZSCAN22 ZBTB11 YEATS2 PPIL1 IPPK SNAP47 TNPO3 YBEY MCM4 TXNDC9 DCP1A NR2F1 ZHX1 SEC13 WDR36 VWA8 STK3 GPI MRPL13 DTWD1 DPY19L4 AGK EIF4G1 FBL KCNMA1 PDCD10 PLA2G7 NUF2 IMPA1 RPL32 DMAP1 ACOT9 NTM PPP2R2A MRPL1 MITD1 MTIF2 MED23 WDR77 LSR ZNF791 KLHL20 KNSTRN RFXANK TARS2 ISY1 IFTAP SOX5 GIN1 RPL27 MEIS2 CNBP HIRA AKIRIN2 NME1-NME2
Column: 41467_2018_6247_MOESM4_ESM.xlsx-S1_2_ZZZ3_occupied_genes-ATAC1_bound_genes
Caption: first investigated its role in ZZZ3 binding to chromatin. We performed ChIP-seq experiments in H**1**  Supplementary Data 1

Paper: PMC6138639 (part 3 of 5)
